Source: Rummagene, which extracts columns of genes from supplementary tables. Genes are given as human symbols even where the study used another organism, and not in the table's order.

Genes (6): IL18, IL3, IL5, LILRA2, NGF, TSLP
Column: BMRI2016-8232830.nxml--Cyto-_chemokines
Caption: of the complement system, growth factors, bacteria-derived ligands, and proteases interacting with surface receptors (**Table 1**)  Stimulation of basophils by different mediatorsIL-3TSLPIL-25IL-33IL-18CXCL8/IL-8ComplementIL-5GM-CSFNGFLIR7

Paper: PMC5204076
